Paper: PMC11225184
Gene lists read by software from the paper's tables and supplementary files (Rummagene). Names were converted to human gene symbols, whatever the organism studied; row order is not kept.

Column: mmc1.docx-9-Main_Symbol
Genes (30): NAALADL2, SLC24A3, SPZ1, KBTBD8, PLGRKT, RAP2C, IGFL2, CNGB1, SNX29, SPANXA2, LRPPRC, CDH8, DPYD, MARK3, FTO, LCLAT1, MC4R, BFSP2, TTLL5, SBK2, MMP3, BBS10, SNAPC3, MTMR10, ST6GALNAC5, RNF138, CLEC3A, IFNL4, IGFL1, CT83

Column: mmc1.docx-11-Gene
Genes (47): NGF, ADRA2A, UGT2B15, HTR2C, ADRA1D, AOX1, FGF2, DRD2, DRD4, ADRA2B, CHRM1, HTR1A, AKR1C1, ADRA1A, BDNF, CHRM3, SLC6A9, CHRM5, CYP3A4, FMO3, CYP1A2, UGT2B10, HRH3, HRH1, HTR2A, CYP2D6, ADRA2C, ADRA1B, CHRM2, FMO5, CYP2C19, GRIN1, AKR1C2, CHRM4, FMO1, HTR6, FMO2, ABCG2, DRD1, UGT1A10, ABCB1, UGT1A4, AKR1C4, FMO4, DRD3, UGT1A6, HTR7
